Paper: PMC12887378
Source: Rummagene, which extracts columns of genes from supplementary tables. Genes are given as human symbols even where the study used another organism, and not in the table's order.

Column: mmc1.pdf-1-LUM
Genes (9): ANXA1, LGALS1, TGM2, DCN, OGN, S100A12, S100G, ANXA2, PRELP

Column: mmc1.pdf-1-LUM_1
Genes (9): FBLN5, FMOD, BGN, DCN, OGN, ANXA2, S100A12, LGALS1, ANXA1

Column: mmc1.pdf-1-LUM_2
Genes (9): OGN, PRELP, LGALS1, BGN, COL6A1, DCN, SERPINA1, DPT, COL6A3

Column: mmc1.pdf-1-LUM_3
Genes (9): S100A9, S100A8, DCN, PRELP, OGN, COL6A1, BGN, COL6A3, DPT

Column: mmc1.pdf-2-COL1A1
Genes (8): COL12A1, COL6A2, COL5A2, COL1A2, COL6A3, COL6A1, COL4A6, DPT
